Paper: PMC8828322
Source: Rummagene, which extracts columns of genes from supplementary tables. Genes are given as human symbols even where the study used another organism, and not in the table's order.

Column: ECAM2022-4284893.nxml--Protein
Caption: ligands for molecular docking verification. The details of 10 receptor proteins are listed in **Table 4**  Detailed information of the 10 core targetsTNFVEGFAILAMAPK3AKT1MAPK8TP53JUNMMP9CXCL8
Genes (10): TP53 CXCL8 TNF VEGFA AKT1 MMP9 TNFRSF9 JUN MAPK3 MAPK8
